Paper: PMC12270879
Source: Rummagene, which extracts columns of genes from supplementary tables. Genes are given as human symbols even where the study used another organism, and not in the table's order.

Column: fendo-16-1579477.nxml-Table_1-BCAA_related_enzymes
Genes (5): BCKDK, BCAT1, BCAT2, BCKDHA, BCKDHB
